Source: Rummagene, which extracts columns of genes from supplementary tables. Genes are given as human symbols even where the study used another organism, and not in the table's order.

Genes (10): CD4, CD68, GFAP, IL10, IL17A, IL2, IL4, IL5, IL6, PTPRC
Column: 1742-2094-7-39.nxml--Gene_symbol
Caption: in expression of multiple cytokines, including IFNγ, IL2, IL4, IL5, IL17, TNFα, IFNα and Ifi**3**  Effect of adoptive transfer of MPS IIIB lymphocytes on the expression of immune-associated genes in the brain of recipient miceIFN-γCD68GFAPIL4IL5IL6IL17IL2TNF-αCD45Ifi30IFN-αCD3eCD4CD8aIL10

Paper: PMC2914668
